Gene lists read by software from the paper's tables and supplementary files (Rummagene). Names were converted to human gene symbols, whatever the organism studied; row order is not kept.

Genes (22): AGER, BIRC2, BNIP3L, CCAR1, CLK1, CLU, COX6C, COX7C, CTSZ, F13A1, FKBP3, GOLGA4, HAT1, HMGB2, MTPN, NUCB2, PFDN5, PPBP, PSMA4, PSMD5, RGS2, RPS24
Column: 12864_2017_3949_MOESM4_ESM.docx-0-Gene
Caption: PBC gene expression in PAXgene vs. Tempus samples showed differences in the expression of **4**  Comparison of “collection-tube dependent” genes. Genes that are significantly changed by at least 2-fold in samples processed using the PAXgene versus Tempus system in our study, and in a previous study published by Nikula et al. (DOCX 101 kb)

Genes (13): AICDA, CLGN, EPCAM, EREG, GNAI1, GYPA, HSD17B3, MEIS1, POTEB3, PRAMEF10, USP17L1, USP17L8, WWTR1
Column: 12864_2017_3949_MOESM2_ESM.docx-0-Gene
Caption: collected in PAXgene and Tempus tubes were similar and within previously reported ranges [13–15, **2**]  Genes detected only using the PAXgene or the Tempus system. List of genes that are detected in the majority of samples collected in one type of tube (PAXgene or Tempus), but not detected in any samples collected with the other type of tube. Microarray probe IDs and gene descriptions are also included. (DOCX 84 kb)

Genes (12): DDX3Y, DDX43, EIF1AY, ERICH1, KCNT1, KDM5D, RPS4Y1, RPS4Y2, TMSB4Y, USP9Y, UTY, ZFY
Column: 12864_2017_3949_MOESM1_ESM.docx-0-Gene
Caption: To compare TN-T**1**  Differentially expressed genes in peripheral blood of female vs. male subjects. List of genes that are differentially expressed in the peripheral blood of female vs. male subjects, gene descriptions, and fold-change data. (DOCX 89 kb)

Genes (6): COMMD6, COX6C, COX7B, LSM3, RPS24, SUB1
Column: 12864_2017_3949_MOESM3_ESM.docx-0-
Caption: samples (Fig. 6). Similar to the first cohort, we showed that COX6C, COX7B, COMMD6, LSM**3**  Correction Factor to convert expression in PAXgene-processed samples to expression in Tempus-processed samples. Correction factor (based on NanoString gene expression data) to convert expression of COMMD6, COX6C, COX7B, LSM3, RPS24, and SUB1 measured in PAXgene-processed RNA samples to expression measured in Tempus-processed RNA samples. (DOCX 46 kb)

Paper: PMC5563008
